Paper: PMC12571731
Gene lists read by software from the paper's tables and supplementary files (Rummagene). Names were converted to human gene symbols, whatever the organism studied; row order is not kept.

Column: Table1.xlsx-Table_S3-Unnamed_1
Genes (71): ADAMTS16 ADAMTS4 ADGRG3 ASTN1 BHLHE22 BLK C2CD4B CCDC80 CD19 CEMIP CHRDL2 CILP CLC COL10A1 COL14A1 COMP CPXM1 CPZ CR1 CTSG CXCL1 CXCL13 CXCL8 CXCR5 EGR3 FCAR FCN1 FCRL5 FCRLA FDCSP FGA FGG GDF6 GJB2 GREM1 HMBOX1 HOXC8 IGDCC4 IL13RA2 IL1B IL2RA IL6 INHBA JCHAIN KRT6C LIF MMP1 MZB1 NPTX1 NR4A3 OSM PADI4 PNOC POU2AF1 PROK2 PTX3 RASGRF2 RET S100A12 S100A8 SELE SERPINB4 SFRP2 SMOC2 SPIB SPP1 STEAP1 THBS1 TIMP4 TNFRSF10C TNIP3

Column: Table1.xlsx-Table_S3-Unnamed_2
Genes (31): ANO4 BEX1 BTNL9 CCK CDH10 CT45A1 DOK7 DPP6 FREM3 FXYD4 GRAMD2A GRM8 HAPLN1 HTR3C ITLN2 KIF12 KRT4 MS4A8 PRPH RGS9BP SLC5A1 SLC5A9 SLC6A4 SLITRK2 SLITRK6 SOSTDC1 SPMIP6 SYT13 TMSB15A TNNC1 ZBED2

Column: Table1.xlsx-Table_S3-Unnamed_3
Genes (13): AHRR ATP6V0D2 CA3 CHIT1 CYP1B1 DPEP1 DPYS HS3ST2 MGAM PLA2G2A PLA2G7 SDS TDO2

Column: Table1.xlsx-Table_S3-Unnamed_4
Genes (7): ASPG FABP6 HS3ST5 PLA2G1B PNMT RBP2 SULT2B1

Column: Table1.xlsx-Table_S4-Table_S4_PPI_result
Genes (6): AHRR CYP1B1 FABP6 PLA2G1B PLA2G2A SDS

Column: Table1.xlsx-Table_S4-Unnamed_1
Genes (6): CYP1B1 PLA2G2A PLA2G7 RBP2 SULT2B1 TDO2

Column: Table1.xlsx-Table_S6-Table_S6_information_of_six_key_CEM-DEGs; Table1.xlsx-Table_S7-Table_S7_GSEA_results_of_six_key_CEM-DEGs
Genes (6): AHRR CA3 CYP1B1 MGAM PLA2G1B PNMT

Column: Table1.xlsx-Table_S9-Table_S9_DEGs_of_diverse_cell_types
Genes (778): ABCA3 ABCA6 ACADL ACE ACKR1 ACP5 ACSL4 ACTA2 ACTB ACTG1 ACTN1 ACVRL1 ADAMTS9 ADARB1 ADGRF5 ADGRG1 ADH1B ADIRF AFF3 AGER AGR3 AHCYL2 AHNAK AKAP12 AKAP13 AKAP9 ALDH1A1 ALPL AMOTL2 ANG ANK3 ANKRD29 ANO1 ANOS1 ANPEP ANXA1 ANXA2 ANXA3 AOC3 APLP2 APOC1 APOE AQP1 AQP4 AQP9 ARAP2 AREG ARHGAP18 ARHGEF2 ARHGEF26 ARID5A ARRDC3 ASAH1 ASPN ATP11A ATP1A1 ATP2B4 ATP8A1 B2M B4GALT5 BAG3 BBLN BCL3 BGN BHLHE40 BMP1 BMP5 BPIFB1 BRI3 BRWD1 BTG1 BTG2 C11orf96 C12orf75 C16orf89 C1QA C1QB C1QC C1QTNF7 C1S C1orf198 C2 C3 C4BPA CA2 CACNA1D CACNA2D2 CADM1 CALCRL CALR CAPG CAPS CAPSL CASS4 CASZ1 CAT CAV1 CAV2 CAVIN2 CCBE1 CCDC146 CCDC80 CCDC85B CCL18 CCL2 CCL3 CCL4 CCL4L2 CCN2 CD14 CD24 CD302 CD36 CD44 CD47 CD52 CD55 CD59 CD63 CD68 CD69 CD74 CDH11 CDH13 CDKN1A CDKN1C CEBPD CELF2 CETN2 CFAP144 CFAP276 CFAP90 CFD CFH CFL2 CFLAR CGNL1 CHPT1 CHST9 CIB1 CIMAP3 CIMIP1 CITED2 CITED4 CKB CKS2 CLDN1 CLDN18 CLEC10A CLEC11A CLIC1 CLIC3 CLIC5 CLU CMC1 COBLL1 COL13A1 COL14A1 COL18A1 COL1A1 COL1A2 COL21A1 COL3A1 COL4A2 COL4A3 COL4A4 COL5A2 COL8A1 COLEC12 COTL1 COXFA4L3 CP CPM CREB3L2 CREM CRIM1 CRISPLD2 CRTAC1 CSF3R CSGALNACT1 CST3 CSTB CTNNAL1 CTSB CTSD CTSG CTSH CTSL CTSZ CX3CR1 CXCL2 CXCL3 CXCL8 CYBA CYBRD1 CYP27A1 CYP4B1 DACH1 DAPK1 DAPK2 DBI DCXR DDIT3 DDIT4 DDOST DDX21 DENND11 DENND3 DISP1 DLC1 DNAH5 DNAJA1 DNAJA4 DNAJB1 DNAJB11 DOCK4 DPCD DPT DPYSL2 DRAM1 DST DUOX1 DUSP1 DUSP11 DUSP2 DUSP21 DUSP4 DUSP6 DYNC2LI1 DYNLL1 DYNLRB2 DYNLT2B ECRG4 EDEM1 EDIL3 EDNRA EDNRB EEF1A1 EEF2 EFEMP1 EFNA1 EFNB2 ELAPOR2 ELF3 EMP1 EMP2 EMP3 ENTREP1 EPB41L5 EPN2 EREG ETV1 ETV5 EVA1C EZR F3 FABP5 FAM107A FAM110D FAM229B FAM3C FASN FAT3 FBLN2 FBP1 FCN1 FCRL1 FDXR FGD4 FGFR4 FIBIN FILIP1 FMO2 FMO5 FN1 FNIP2 FOS FOSB FOSL2 FOXJ1 FOXO1 FRAS1 FRYL FTH1 FTL FZD5 GADD45A GALNT5 GAPDH GAS1 GBP1 GCHFR GEM GFPT2 GJA1 GJD3 GKN2 GLS GLUL GNAQ GNG11 GNLY GNPTAB GOLIM4 GPC3 GPM6A GPM6B GPNMB GPRC5A GPX3 GPX4 GRN GSN GSTA1 GSTA4 GSTM3 GSTO1 GSTP1 GZMB H1-10 H1-4 H2AJ HAS2 HELZ HEXIM1 HHIP HIF1A HINT1 HLA-A HLA-B HLA-C HLA-DRB1 HLA-E HLF HMGB3 HOATZ HOPX HPCAL1 HPGD HSD11B1 HSD17B6 HSP90AA1 HSP90AB1 HSPA1A HSPA1B HSPB8 HSPG2 ICAM1 ID1 ID2 ID3 IER2 IER3 IER5 IFITM2 IFITM3 IFNG IGFBP2 IGFBP4 IGFBP7 IGSF10 IL1B IL1RN IL32 IL4R IL6R IL7R INMT INTS6 IRF2BP2 IRS2 IRX3 ITGA2 ITGA3 ITGA5 ITGA8 ITGB6 ITGBL1 ITM2A ITM2C ITPR1 JCHAIN JUN JUNB JUND KCNJ15 KDM6B KIF9 KITLG KLF13 KLF2 KLF6 KLHL24 KLHL42 KLRB1 KLRC2 KLRG1 KRT19 LAMA3 LAMP3 LBH LCN2 LDHA LDLR LGALS1 LGALS3 LGALSL LIFR LIMCH1 LIMD1 LITAF LMCD1 LMNA LMO7 LPCAT1 LPL LRRC36 LRRK2 LRRN3 LYPLA1 LYST LYZ MACF1 MACROD2 MAF MAFB MAGI3 MAL MALL MAMDC2 MAP1B MARCKS MARCO MBIP MBNL1 MCAM MCEMP1 MDK MEGF9 METRNL MFSD2A MICAL2 MID1IP1 MIDN MIS18BP1 MLF1 MME MMP2 MMP7 MOB3B MORN2 MOXD1 MS4A8 MSN MT-ATP6 MT-CO1 MT-CO2 MT-CO3 MT-CYB MT-ND3 MT-ND4 MT-ND5 MT1M MT1X MT2A MTSS1 MTUS1 MUC1 MUC4 MYADM MYL9 MYO10 MYO1B MYO1C MYO9A MYOM2 N4BP1 NAIP NAMPT NANS NAP1L1 NAPSA NCOA7 NDNF NDRG1 NEBL NECAB1 NEDD9 NES NFIX NFKBIA NKX2-1 NNMT NPC2 NPNT NR2F2 NR3C1 NR4A2 NRGN NTM NTN4 NTNG1 NUAK1 OCLN OLFML2A OLR1 OTULINL P2RY13 P3H2 PABPC1 PAG1 PAPSS2 PBX1 PCDH9 PCYOX1 PDK4 PDLIM1 PDLIM4 PDZD2 PEBP4 PEG10 PERP PGAP2 PGC PHACTR1 PHLDA1 PIERCE1 PIM1 PKIG PKM PKN2 PLA2G1B PLAC8 PLAT PLAUR PLCG2 PLEKHF1 PLEKHH2 PLEKHS1 PLLP PLPP1 PLPP2 PLPP3 PLPP5 PLS3 PLSCR1 PLVAP PMAIP1 POU2F2 PPDPF PPIF PPM1K PPP1R15A PRDX1 PRELP PREX2 PRICKLE2 PRPSAP1 PRRX1 PRSS23 PRSS8 PTGDS PTPN13 PXMP4 QKI RAB11FIP1 RAB13 RAB31 RAI14 RAMP2 RAPGEF5 RAPH1 RARRES2 RASD1 RASGRF1 RDH10 RDX RETN RGCC RGS1 RGS11 RGS16 RGS2 RGS21 RGS22 RHOB RHOBTB2 RIPOR2 RNASE1 RND3 RNF144B RNF145 ROR1 ROS1 RPL10A RPL12 RPL13A RPL26 RPL27A RPL28 RPL3 RPL36A RPL39 RPL4 RPL41 RPL8 RPS10 RPS11 RPS12 RPS16 RPS19 RPS2 RPS27A RPS4Y1 RPSA RRAD RRAS RSPH1 RUNX1 S100A10 S100A11 S100A4 S100A8 S100A9 SAT1 SBNO2 SCAI SCD SCGB1A1 SCGB3A1 SCN7A SCPEP1 SDR16C5 SECISBP2L SELENBP1 SELENOP SELL SEMA6A SERPINA1 SERPINB6 SERPINB9 SERPINE1 SERPINF1 SERPINH1 SESTD1 SFN SFRP2 SFTA2 SFTPA1 SFTPA2 SFTPB SFTPC SFTPD SGCA SH3BGRL3 SLC2A3 SLC34A2 SLC35E3 SLC39A8 SLC40A1 SLC44A4 SLC6A4 SLIT2 SMAP2 SNX25 SNX30 SOCS2 SOCS3 SOD2 SOD3 SOX2 SOX4 SPAG9 SPARC SPINT2 SPMIP6 SPRING1 SPRY1 SPSB1 SPTBN1 SPTSSA SRGN SRI SRPX SSBP4 ST3GAL5 STEAP1 STEAP2 STK17B SUSD2 SVEP1 SWAP70 TACC1 TAGLN TAGLN2 TBX2 TBX3 TCF21 TCF4 TCIM TDRD3 TENT5C TFF3 TFPI TGFBR2 TGFBR3 THBS2 THY1 TIMP1 TIMP3 TLE4 TM4SF1 TMEM123 TMEM125 TMEM176A TMEM245 TMEM41B TMEM87A TMTC1 TNFAIP3 TNFAIP6 TNFRSF12A TNFSF10 TNNC1 TNRC6B TNS1 TOR1AIP2 TPM4 TPT1 TREM1 TRPS1 TSC22D1 TSC22D3 TSPAN1 TSPAN13 TSPAN6 TTN TUBB4B TXNIP TYMP UCP2 UGCG UNC13B USP53 UTRN VAMP2 VCAN VEGFA VEGFD VEPH1 VGLL3 VIM VMP1 VSIG4 VSTM2L VWA1 WARS1 WDR54 WFDC2 WIF1 WNK1 WSB1 WWC2 WWTR1 YBX3 YPEL5 ZBTB16 ZBTB20 ZDHHC3 ZFAND5 ZFP36 ZFP36L2 ZNF292 ZNF331 ZNF385B ZNF503 ZNRF1 ZYX

Column: Table1.xlsx-Table_S9-Unnamed_7
Genes (771): ABCA3 ABCA6 ACADL ACE ACKR1 ACP5 ACSL4 ACTA2 ACTB ACTG1 ACTN1 ACVRL1 ADAMTS9 ADARB1 ADGRF5 ADGRG1 ADH1B ADIRF AFF3 AGER AGR3 AHCYL2 AHNAK AKAP12 AKAP13 AKAP9 ALDH1A1 ALPL AMOTL2 ANG ANK3 ANKRD29 ANO1 ANOS1 ANPEP ANXA1 ANXA2 ANXA3 AOC3 APLP2 APOC1 APOE AQP1 AQP4 AQP9 ARAP2 AREG ARHGAP18 ARHGEF2 ARHGEF26 ARID5A ARRDC3 ASAH1 ASPN ATP11A ATP1A1 ATP2B4 ATP8A1 B2M B4GALT5 BAG3 BBLN BCL3 BGN BHLHE40 BMP1 BMP5 BPIFB1 BRI3 BRWD1 BTG1 BTG2 C11orf96 C12orf75 C16orf89 C1QA C1QB C1QC C1QTNF7 C1S C1orf198 C2 C3 C4BPA CA2 CACNA1D CACNA2D2 CADM1 CALCRL CALR CAPG CAPS CAPSL CASS4 CASZ1 CAT CAV1 CAV2 CAVIN2 CCBE1 CCDC146 CCDC80 CCDC85B CCL18 CCL2 CCL3 CCL4 CCL4L2 CCN2 CD14 CD24 CD302 CD36 CD44 CD47 CD52 CD55 CD59 CD63 CD68 CD69 CD74 CDH11 CDH13 CDKN1A CDKN1C CEBPD CELF2 CETN2 CFAP144 CFAP276 CFAP90 CFD CFH CFL2 CFLAR CGNL1 CHPT1 CHST9 CIB1 CIMAP3 CIMIP1 CITED2 CITED4 CKB CKS2 CLDN1 CLDN18 CLEC10A CLEC11A CLIC1 CLIC3 CLIC5 CLU CMC1 COBLL1 COL13A1 COL14A1 COL18A1 COL1A1 COL1A2 COL21A1 COL3A1 COL4A2 COL4A3 COL4A4 COL5A2 COL8A1 COLEC12 COTL1 COXFA4L3 CP CPM CREB3L2 CREM CRIM1 CRIP1 CRISPLD2 CRTAC1 CSF3R CSGALNACT1 CST3 CSTB CTNNAL1 CTSB CTSD CTSG CTSH CTSL CTSZ CX3CR1 CXCL2 CXCL3 CXCL8 CYBA CYBRD1 CYP27A1 CYP4B1 DACH1 DAPK1 DAPK2 DBI DCXR DDIT3 DDIT4 DDOST DDX21 DENND11 DENND3 DISP1 DLC1 DNAH5 DNAJA1 DNAJA4 DNAJB1 DOCK4 DPCD DPT DPYSL2 DRAM1 DST DUOX1 DUSP1 DUSP2 DUSP4 DUSP6 DYNC2LI1 DYNLL1 DYNLRB2 DYNLT2B ECRG4 EDEM1 EDIL3 EDNRA EDNRB EEF1A1 EEF2 EFEMP1 EFNA1 EFNB2 ELAPOR2 ELF3 EMP1 EMP2 EMP3 ENTREP1 EPB41L5 EPN2 EREG ETV1 ETV5 EVA1C EZR F3 FABP5 FAM107A FAM110D FAM229B FAM3C FASN FAT3 FBLN2 FBP1 FCN1 FCRL1 FDXR FGD4 FGFR4 FIBIN FILIP1 FMO2 FMO5 FN1 FNIP2 FOS FOSB FOSL2 FOXJ1 FOXO1 FRAS1 FRYL FTH1 FTL FZD5 GADD45A GALNT5 GAPDH GAS1 GBP1 GCHFR GEM GFPT2 GJA1 GKN2 GLS GLUL GNAQ GNG11 GNLY GNPTAB GOLIM4 GPC3 GPM6A GPM6B GPNMB GPRC5A GPX3 GPX4 GRN GSN GSTA1 GSTA4 GSTM3 GSTO1 GSTP1 GZMB H1-10 H1-4 H2AJ HAS2 HELZ HEXIM1 HHIP HIF1A HINT1 HLA-A HLA-B HLA-C HLA-DRB1 HLA-E HLF HMGB3 HOATZ HOPX HPCAL1 HPGD HSD11B1 HSD17B6 HSP90AA1 HSP90AB1 HSPA1A HSPA1B HSPB8 HSPG2 ICAM1 ID1 ID2 ID3 IER2 IER3 IER5 IFITM2 IFITM3 IFNG IGFBP2 IGFBP4 IGFBP7 IGSF10 IL1B IL1RN IL32 IL4R IL6R IL7R INMT INTS6 IRF2BP2 IRS2 IRX3 ITGA2 ITGA3 ITGA5 ITGA8 ITGB6 ITGBL1 ITM2A ITM2C ITPR1 JCHAIN JUN JUNB JUND KCNJ15 KDM6B KIF9 KITLG KLF13 KLF2 KLF6 KLHL24 KLHL42 KLRB1 KLRC2 KLRG1 KRT19 LAMA3 LAMP3 LBH LCN2 LDHA LDLR LGALS1 LGALS3 LGALSL LIFR LIMCH1 LIMD1 LITAF LMCD1 LMNA LMO7 LPCAT1 LPL LRRC36 LRRK2 LRRN3 LYST LYZ MACF1 MACROD2 MAF MAFB MAGI3 MAL MALL MAMDC2 MAP1B MARCKS MARCO MBIP MBNL1 MCAM MCEMP1 MDK MEGF9 METRNL MFSD2A MICAL2 MID1IP1 MIDN MIS18BP1 MLF1 MME MMP2 MMP7 MOB3B MORN2 MOXD1 MS4A8 MSN MT-ATP6 MT-CO1 MT-CO2 MT-CO3 MT-CYB MT-ND3 MT-ND4 MT-ND5 MT1M MT1X MT2A MTSS1 MTUS1 MUC1 MUC4 MYADM MYL9 MYO10 MYO1B MYO1C MYO9A MYOM2 N4BP1 NAIP NAMPT NANS NAP1L1 NAPSA NCOA7 NDNF NDRG1 NEBL NECAB1 NEDD9 NES NFIX NFKBIA NKX2-1 NNMT NPC2 NPNT NR2F2 NR3C1 NR4A2 NRGN NTM NTN4 NTNG1 NUAK1 OCLN OLFML2A OLR1 OTULINL P2RY13 P3H2 PABPC1 PAG1 PAPSS2 PBX1 PCDH9 PCYOX1 PDK4 PDLIM1 PDLIM4 PDZD2 PEBP4 PEG10 PERP PGAP2 PGC PHACTR1 PHLDA1 PIERCE1 PIM1 PKIG PKM PKN2 PLA2G1B PLAC8 PLAT PLAUR PLCG2 PLEKHF1 PLEKHH2 PLEKHS1 PLLP PLPP1 PLPP2 PLPP3 PLPP5 PLS3 PLSCR1 PLVAP PMAIP1 POU2F2 PPDPF PPIF PPM1K PPP1R15A PRDX1 PRELP PREX2 PRICKLE2 PRPSAP1 PRRX1 PRSS23 PRSS8 PTGDS PTPN13 PXMP4 QKI RAB11FIP1 RAB13 RAB31 RAI14 RAMP2 RAPGEF5 RAPH1 RARRES2 RASD1 RASGRF1 RDH10 RDX RETN RGCC RGS1 RGS16 RGS2 RHOB RHOBTB2 RIPOR2 RNASE1 RND3 RNF144B RNF145 ROR1 ROS1 RPL10A RPL12 RPL13A RPL26 RPL27A RPL28 RPL3 RPL36A RPL39 RPL4 RPL41 RPL8 RPS10 RPS11 RPS12 RPS16 RPS19 RPS2 RPS27A RPS4Y1 RPSA RRAD RRAS RSPH1 RUNX1 S100A10 S100A11 S100A4 S100A8 S100A9 SAT1 SBNO2 SCAI SCD SCGB1A1 SCGB3A1 SCN7A SCPEP1 SDR16C5 SECISBP2L SELENBP1 SELENOP SELL SEMA6A SERPINA1 SERPINB6 SERPINB9 SERPINE1 SERPINF1 SERPINH1 SESTD1 SFN SFRP2 SFTA2 SFTPA1 SFTPA2 SFTPB SFTPC SFTPD SGCA SH3BGRL3 SLC2A3 SLC34A2 SLC35E3 SLC39A8 SLC40A1 SLC44A4 SLC6A4 SLIT2 SMAP2 SNX25 SNX30 SOCS2 SOCS3 SOD2 SOD3 SOX2 SOX4 SPAG9 SPARC SPINT2 SPMIP6 SPRING1 SPRY1 SPSB1 SPTBN1 SPTSSA SRGN SRI SRPX SSBP4 ST3GAL5 STEAP1 STEAP2 STK17B SUSD2 SVEP1 SWAP70 TACC1 TAGLN TAGLN2 TBX2 TBX3 TCF21 TCF4 TCIM TDRD3 TENT5C TFF3 TFPI TGFBR2 TGFBR3 THBS2 THY1 TIMP1 TIMP3 TLE4 TM4SF1 TMEM123 TMEM125 TMEM176A TMEM245 TMEM41B TMEM87A TMTC1 TNFAIP3 TNFAIP6 TNFRSF12A TNFSF10 TNNC1 TNRC6B TNS1 TOR1AIP2 TPM4 TPT1 TREM1 TRPS1 TSC22D1 TSC22D3 TSPAN1 TSPAN13 TSPAN6 TTN TUBB4B TXNIP TYMP UCP2 UGCG UNC13B USP53 UTRN VAMP2 VCAN VEGFA VEGFD VEPH1 VGLL3 VIM VMP1 VSIG4 VSTM2L VWA1 WARS1 WDR54 WFDC2 WIF1 WNK1 WSB1 WWC2 WWTR1 YBX3 YPEL5 ZBTB16 ZBTB20 ZDHHC3 ZFAND5 ZFP36 ZFP36L2 ZNF292 ZNF331 ZNF385B ZNF503 ZNRF1 ZYX

Column: Table1.xlsx-Table_S10-Table_S10_DEGs_of_PLA2G1Bhigh_epithleial_cells_and_PLA2G1Blow_epithleial_cells
Genes (380): ABCA3 ABLIM1 ACADL ACSL1 ACSL4 ACTB ACTG1 ADGRF5 AFF3 AGR3 AHCYL2 AK1 AKAP13 AKR1C3 ALDH1A1 ALDH3B1 ALOX15B ALPL ANK3 ANOS1 ANXA1 ANXA2 ANXA3 APP AQP1 ARHGAP18 ARRDC3 ASAH1 ASPH ATP11A ATP1A1 ATP8A1 B2M BCAM BMP1 BMP2 BMP3 BPIFB1 C11orf96 C12orf75 C16orf89 C19orf33 C1orf21 C2 C3 C4BPA CA2 CACNA2D2 CACNB4 CALM2 CAPS CAT CAV1 CAV2 CAVIN2 CCDC141 CCDC146 CCN2 CD24 CD302 CD36 CD44 CD74 CD9 CEACAM6 CEBPA CEBPD CES1 CFAP144 CFAP276 CFAP90 CFH CHI3L2 CHP1 CHST9 CIMAP3 CIMIP1 CITED2 CLDN18 CLIC1 CLIC5 CLIC6 CLU COLEC12 CP CPB2 CPM CREB3L1 CRIP1 CRIP2 CRTAC1 CSF3R CSPP1 CTSD CTSH CXCL17 CXCL2 CYBA CYP4B1 DBI DCXR DDIT4 DHCR24 DLC1 DMBT1 DNAH5 DNAJA4 DPCD DRAM1 DRC11 DSP DST DSTN DUOX1 DUOXA1 DUSP6 DYNLL1 DYNLT2B EDNRB EFHC1 ELAPOR2 EPDR1 EPHX1 EPS8 EPS8L2 ESAM ETV1 ETV5 EVA1C EZR F3 FABP5 FADS1 FAM229B FASN FBP1 FDPS FGGY FMO2 FMO5 FNIP2 FOXJ1 FRMD4B FSTL1 FTH1 FTL FXYD3 GAPDH GAS6 GKN2 GOLIM4 GSN GSPT1 GSTA1 GSTA4 GSTP1 GUCY1A1 H3-3A H3-3B HACD4 HES1 HES4 HHIP HINT1 HLA-A HLA-B HLA-DPA1 HLA-DPB1 HLF HMGB3 HMGCS1 HOATZ HSD17B4 HSD17B6 HSP90AA1 HSP90AB1 HSPH1 IDI1 IFI27 IFI6 IFT57 IGFBP2 IGFBP7 INSIG1 IRX3 ITGB6 ITM2B ITPR3 KCNJ15 KLK11 KRT18 KRT19 KRT7 KRT8 LAMC2 LAMP3 LBH LDLR LGALS1 LGALS3 LGALSL LGI3 LGMN LIFR LPCAT1 LPL LRP2 LRRC36 LRRK2 LY6E MACROD2 MALL MAOA MARCKS MBIP MDK MFSD2A MICAL2 MID1IP1 MLPH MORN2 MRC2 MS4A8 MSMO1 MSN MT2A MTRR MTUS1 MUC1 MUC4 MYL12A MYL12B MYL6 MYLK NAPSA NECAB1 NFIX NFKBIZ NNMT NPC2 NRGN NTN4 P3H2 PALLD PAPSS1 PARM1 PCDH9 PDE4D PDLIM4 PEBP4 PERP PFKFB2 PGC PID1 PIERCE1 PKM PLA2G1B PLA2G4F PLAAT4 PLAC8 PLD3 PLPP2 PMM1 POLR3H PPDPF PPP1R1B PRDX1 PRSS12 PSMB9 PTMA PTPN13 PTPRG PXMP4 QSOX1 RAB27A RAI14 RAP1GAP RASGRF1 RBMS3 RGCC RGS16 RHOBTB2 RHOBTB3 RND1 RND3 RNF145 ROS1 RP1 RPL13A RPL26 RPL39 RPS19 RPS27A RPS6KA2 RPS7 RSPH1 S100A10 S100A11 S100A14 S100A6 S100A9 SAMHD1 SCD SCD5 SCGB1A1 SCGB3A1 SCGB3A2 SCNN1B SDC4 SDR16C5 SECISBP2L SELENBP1 SELENOP SERPINA1 SERPINF1 SFTA2 SFTPA1 SFTPA2 SFTPB SFTPC SFTPD SIX1 SLC22A31 SLC27A3 SLC34A2 SLC46A2 SLC6A14 SLCO4C1 SNX25 SNX30 SOCS2 SOD1 SOD2 SOX2 SOX4 SPAG16 SPMIP6 SPRY4 SPTSSA SRI SRP14 SSBP4 ST6GALNAC1 STEAP4 SYTL1 TACSTD2 TANC2 TCIM TFF3 TFPI TIMP1 TMEM123 TMEM125 TMEM163 TMEM164 TMEM243 TMEM245 TMEM41B TMEM59 TMEM87A TMEM97 TNIK TSPAN1 TSPAN13 TSPAN6 TTN TUBA1A TUBB4B TXNIP UCP2 UNC93B1 VAMP8 WDR54 WFDC2 WIF1 WSB1 ZBTB20 ZC2HC1A ZDHHC3 ZNF385B
